Gene lists read by software from the paper's tables and supplementary files (Rummagene). Names were converted to human gene symbols, whatever the organism studied; row order is not kept.

Genes (794): GPR137B, GDF15, THNSL2, TAL2, ZNF503, CADM4, CKAP4, MAF, IFITM3, FIGNL2, AHR, TDRD10, LPP, PLVAP, GBP2, GSAP, OLFM2, PCDHB9, CAV2, SEPTIN5, GASK1B, LRRC75B, BCHE, DPYSL4, HHEX, WLS, GLI3, IFI6, EGF, MARCKS, SH3BP5, CDK17, RGMB, PLAAT3, QPCT, PDLIM4, TRIB1, TMEM63A, JPH4, PLEKHG1, PLXND1, GPX8, PRKCH, GIMAP5, PLPP3, LRRC4B, SPRED3, GNB3, FAM131B, ADAM19, MYO10, TMEM108, RIPOR1, SBK1, FLT4, TMC7, EXT1, ABCA2, SNORC, KCNQ4, BOK, CAPN2, TPST2, AHNAK, EGFL7, ITGB5, GDF3, PYGO1, SCARB2, PCDHGB6, NCKAP1, RASGRP3, PEAR1, RBMS3, SRSF12, NFIC, PTK2, CYSTM1, EFCAB13, GPR161, RASGEF1B, GPR4, CHST3, WASF3, SLFN5, PARVA, HOXB5, GNG11, MFSD6, PCDHGB7, MAPRE3, GIMAP7, EPHA4, CREB5, TMEM54, CPM, MAP1B, CNST, GFOD1, CAPN3, HOXB6, VN1R1, JCAD, SMARCD3, NXF3, RCAN2, CD24, COL18A1, VAMP5, ARHGAP26, TSPAN6, SMOX, SPART, S100A16, PFN2, SLC24A3, CALD1, GALNT8, PRKCE, MGAT3, LIPG, PPIC, HOXB9, PTGFRN, OPTN, IFI16, MAPK10, LMO2, CYRIA, PLSCR4, CDKN1A, KDR, SULT1C4, FMO5, DAB2IP, SH3RF1, THSD1, SLC6A8, MMP14, GABBR1, KCP, DUSP4, HOXB3, SLCO5A1, AFDN, C1orf54, STMN3, PARD3B, CLDN7, ARRDC4, ITGA5, KCNJ11, TSPAN7, GCNT2, BMERB1, CFAP144, H2BC21, RIPOR3, ARPIN, TBC1D9, METTL27, UPP1, PROCR, CEP170B, SELENOP, AFF2, MAP4K2, DYNLT3, CCPG1, CALN1, LOC728743, SHROOM4, GPRC5B, CA13, KLF12, CRIM1, TMEM106A, SLC35G2, ASAP2, MFAP3L, APBB1, SLC7A10, PALM, FZD4, CD109, BCL6B, ZNF532, PRDM1, SH3TC2, MAP3K15, PRKAR2B, HHIPL1, CRABP1, LPIN3, ADORA2A, RUNX2, ATOSB, EFCC1, F2R, VGF, FGFR2, LOXL3, FBXL7, F2RL1, HOXA6, MVP, PCDHB14, RAMP2, SLC44A2, XYLT1, VAV3, ST6GALNAC5, HLF, SMARCA1, SESTD1, SEMA6A, CAVIN4, RIPOR2, DOK6, STX11, CALCRL, NID1, AZU1, ITPRID2, NOVA2, AMIGO2, EHD2, SLC25A53, AGRN, GPRIN3, FOSL2, SRPX, KHDRBS3, HECA, DYNC2H1, APP, TUBB2B, TXNIP, GAL3ST4, MPPED2, ACHE, CD93, PPP1R15A, SCG5, DOCK6, RAB6B, PLCG1, HID1, SGK1, MLLT3, PTGER3, SYCP2, GATA3, KCNT2, PREX2, PTPRB, CSRNP1, NDRG4, RBMS1, REPS2, ADAMTS7, CACNA1H, ZBTB20, GOLGA8B, SHC2, ASB9, CAST, ZNF501, TRIB2, DBNDD1, UACA, IGFBP4, TMEM150C, IFI44L, MDGA2, CLEC14A, SPHK1, MECOM, LBH, INPP5A, GREB1, TMEM240, CDKL5, FGFR1, EMCN, RABEP2, BCAR3, COLEC12, CLDN5, CD226, PSD, LDB2, FUCA1, GRN, HOXA10, SLC22A4, CADM1, PCDHA10, BBC3, GBP4, VLDLR, NFIB, INSYN1, EIF4E3, FCGRT, SERINC2, SLC30A4, DMTN, C1S, WARS1, ETFBKMT, PLPPR3, TRAM1L1, AMOTL1, LTBP1, GMPR, KIFC3, ATP9A, CHRNA7, EPHX4, UCHL1, CTTN, ICA1, MAP3K3, MRAS, SERINC1, CCDC149, TEK, MARCHF9, RAI14, SAMD14, ABCA9, MCOLN3, CRIP2, PRKAR1B, MARCHF3, EFR3B, CRHBP, KCNC4, BBS4, NAALAD2, TNFSF9, PDGFB, MTHFR, NFE2L3, TTC28, SLC6A16, C1QTNF12, CDC42BPB, PDGFD, LRRN1, FERMT2, FBXL2, SEMA3A, SCAMP5, TOR1B, RALA, CTSB, CDYL2, MDK, ATF3, GCH1, CPNE2, HBP1, CAMSAP2, KLF2, PMP22, ELOVL7, BLVRA, NIPSNAP3B, SH3GL3, SEC16B, MYL9, COL6A2, CLIC6, SCN9A, SEMA3F, CA8, MST1, SRC, SIPA1L2, ZNF792, RILPL1, SNCA, FARP1, BEX1, ULBP1, KALRN, FAM171A2, CORO2B, LARGE1, RARG, MMP11, LINGO1, TUBB2A, PURG, ABCB4, HSD17B14, C19orf18, PAPSS2, SMAGP, APOE, TVP23A, METRNL, DSEL, TDRD7, RGS6, MSRB3, COL9A3, PTPRG, ANXA2, TNS2, TRIP10, TSGA10, SPINT1, TP53INP1, USHBP1, EDIL3, SH3BGRL2, MEGF6, BIK, ZNF185, SPATS2L, LY96, HMCN1, TJP1, OSBPL10, ENTPD1, TAMALIN, LIFR, SH3D19, RAPGEF5, STARD10, HECW2, KIF26B, TCF4, GPR85, NPR2, MXI1, EAF2, DOCK11, H2AC6, FOXJ1, ABCA5, PRKN, ZEB1, AFAP1, GDPD1, LIMCH1, DCLK2, HCN2, JUN, TRPM4, ADRA2A, MAPT, KIF3C, SAMD5, ICAM2, GAB1, SPTBN1, PPP1R13B, FN3K, ALCAM, ZNF366, NID2, BASP1, PCDHB10, CPEB2, DDIT3, PEX11G, CALCOCO1, CREBRF, PDE4B, MEIS3, ARMCX2, JPH1, SVIL, THY1, MARCHF2, ZNF775, MDGA1, MMP15, FSCN1, DRAM1, ATN1, RBPMS2, SCT, SPSB1, MTMR11, PALM2AKAP2, UTRN, AKT3, SYT14, MMP17, GRK5, TSPAN9, RNF215, PLK2, GDPD5, OSBP2, CPAMD8, PAM, PCGF2, SCN3B, ARRB1, VASH2, SNPH, LIN7A, FLRT2, FREM1, BEND7, KLF4, KIAA1217, ABHD4, RCN3, CYP7B1, P2RY1, MN1, HEPH, ICAM1, MATN2, TLCD2, CETP, HSBP1L1, LPL, SEL1L3, THEM6, TP53INP2, MMRN1, TNFRSF11A, COL6A1, PRSS23, SLC25A30, CD70, PODXL2, TMEFF1, RBM19, ERN1, NPR1, TMEM255B, CXCL16, BCL2L1, MLKL, GATA2, DSP, ELFN1, CACNA2D1, ENPEP, CDCP2, ALS2, PDGFA, HOXB8, CAMSAP3, CAMK2D, LSAMP, GRIN2D, CAVIN1, BNIPL, PTPN14, PCDHA2, ST6GALNAC3, EPHX2, SEZ6L2, SERTAD1, CSF2RB, HOXB7, SHROOM2, FSIP2, CTSO, VAT1, AKAP12, DYSF, HOXB4, ENC1, DNAAF9, PRCP, TCEAL9, GALNT17, RAB38, SGCB, ELK3, TMEM86A, IFI44, DOCK9, LURAP1L, LY6H, CLCN4, CYBRD1, LOXL2, GIMAP8, EFNB2, DUSP5, TM4SF1, SLC18B1, IGDCC3, LRG1, PLPP2, TFPI2, MYCT1, SERPINB8, CTTNBP2NL, MAML2, FAM114A1, PROS1, SPRY1, TMEM98, BCL2L11, TUBA1A, GPR143, CASK, SARM1, EPB41L4A, CARMIL1, ITGA6, DTX3, ARHGAP21, PRICKLE1, TGFBR3, ZNRF1, ABLIM1, SRGAP1, SHANK3, MAPK11, RGL1, MIXL1, TSPAN18, DUSP16, ADAMTS9, SHROOM1, DNAJC6, CAVIN2, PCDH10, PDE4D, FLT1, EPPK1, LHFPL6, DENND2C, LRIG3, GIMAP4, CPQ, PSAP, CDKN1C, PANX2, LAMB2, NR4A1, IL4R, NBL1, AKAP5, CDC42EP1, IPO11, PTPRM, PYROXD2, TMOD1, MROH6, RASIP1, ENO2, PATJ, PLAT, BACE2, PXDC1, TET1, PRKCZ, VCAN, TNIK, HMGA2, FBXO44, PCDHB16, F2RL2, ANXA3, TRIB3, KLF6, NECTIN3, RENBP, CPXM1, CTHRC1, GNAL, SLC22A23, PLEKHG5, AGPAT3, EPCAM, LRRC4, HPSE, SHE, KLHL3, ANKRD6, ERC2, TEX29, RHOJ, SPRY3, GNG12, MEIS2, TRIM22, DLK1, C14orf132, SPTAN1, KLHDC1, TEAD2, TNFRSF14, FSTL1, ST6GAL1, TNRC6C, ELOVL4, RAB15, CLEC1A, LAPTM4B, GPR137C, SQOR, RGS20, PRKG1, SEMA6B, S100A10, MYO15B, DNAJB5, SLC40A1, CC2D2A, SERPINE2, CCDC102B, FAT4, GIMAP2, C11orf52, FCHSD1, IRAK3, DAB2, ERG, S1PR1, PEA15, SIDT2, RESF1, NRBP2, ERBB2, GIMAP1, VPS9D1, EGR2, PCDHA4, RNASE1, NEK3, EEF1A2, ETNK2, NPDC1, IFIT5, ADGRL4, SOX8, LRATD2, DIP2C, ASPHD2, ADORA2B, MAPK13, TYMP, YES1, ANXA1, FLI1, CRACD, TRIM38, PLD1, APLP1, ARHGAP31, LAT, EFNA1, DCHS1, SAMD4A, ADGRL2, DMPK, TACSTD2, CDH10, TMEM45A, CAPS, GPC1, SASH1, ENDOD1, GJA1, NPR3, PCDHGA12, TFPI, GRINA, ATP8A2, HOMER3, PROX1, PCDHB3, CCM2L, TSHZ2, CDR2L, DNAAF4, ZFPM2, DSG2, SERPINH1, ADGRB1, CASTOR1, ATP11C, MAP4K5, FYN, SELENOM, SEMA6C, ATP8B1, TMEM74B
Column: mmc4.xlsx-Cluster_1-Unnamed_1

Genes (550): CEP68, WEE1, FANCI, KPNA2, TUBA1B, TAF5, KIF4A, PSMC3IP, TRIM59, RHEBL1, H1-2, H2BC9, ZNF519, CCDC167, FAM222A, PKN3, NEK2, TICRR, AFG2A, PIMREG, PPM1K, LRP11, IFIT3, PSMC3, CENPA, APOL6, ARHGAP19, CENPN, HLTF, SUV39H1, WDR62, NPTX2, DYNC2I2, NEMP1, PSMB8, DHX58, NEURL1B, KNL1, LMO4, RAD51AP1, CEP78, PRIM1, CIT, PGP, NCAPD2, NDC80, FZD2, ATAD5, KIF18B, CLDN10, TMEM106C, BLM, TRIM14, MALT1, YIF1B, BTG3, RAD18, NUDT19, KNTC1, MCM5, PARP12, ALPK1, BRCA1, AURKB, CDK1, NUP210, LIG1, HMGB3, CCNB1, HMMR, SKA1, MYBL2, CCDC69, PBK, BATF3, BCKDHA, H2AX, MASTL, BIRC5, ZC3H6, SIGLEC12, TMSB15A, MKI67, ANGPTL6, PSRC1, CENPP, CENPH, FZR1, VRK1, ANKRD55, FANCG, ASF1B, SLC45A4, G2E3, SLC7A3, RNF213, MTHFD2, MIF4GD, AUNIP, DIAPH3, SYCE2, PLBD1, CNTROB, FIRRM, LYZ, NCAPH, TRIM26, TBC1D31, HASPIN, ATAD2, IFT22, ECT2, SKA3, WDHD1, PKMYT1, PRX, PARPBP, SORBS3, USP2, CRAT, HERC5, CDCA5, SMIM14, FAM111A, DNA2, PBX3, AURKA, USP18, PRG2, BUB1, CENPO, RSAD2, IER5L, HESX1, HAUS5, PABIR2, LAP3, MT-CO2, SYNE2, PRC1, SMC2, MSH5, NCAPD3, SMTN, NAGK, SASS6, DEPP1, CSRP1, ACYP1, H2AZ1, CCNF, ERCC6L, EZH2, ESCO2, GPSM2, SRR, IFIT2, TROAP, OIP5, CEP76, XRCC4, P4HTM, LPAR5, CEP55, MYBL1, TTK, GINS1, DEPDC1B, ZNF695, DNAJB1, MED30, STOX1, REEP4, PTTG1, ARHGAP11B, ZNF217, KIF20A, PMM1, CEBPD, TEAD3, MAST3, PIEZO2, NRM, CPAP, KIF20B, KMT5A, MIS18A, PABIR3, PFKFB2, ODF2, CTSS, INCENP, MCUB, IFITM1, OXCT1, TUBB4B, CKAP2L, DACT3, CKS2, HADH, AIFM3, POPDC2, DBF4, CKAP5, CCNA2, CLSPN, LETMD1, FAM111B, MYCL, CEP70, E2F7, ARHGEF39, SLC6A9, CMC2, ARHGAP15, DCAF15, MELK, NUSAP1, APAF1, GINS2, PAN2, CDCA8, CKS1B, STAC3, CDKN1B, RNF208, SPC24, CENPW, ACBD4, PMAIP1, GABPB2, HMGB2, LMNB1, BRCA2, ZIK1, CCDC85C, H1-3, UCP2, TYMS, SMC4, ATP8B3, CEP135, TOB1, H1-4, RDM1, FKBP1B, STMN1, FCHO1, YWHAH, IFI27, GATA1, ASPM, SMIM3, H4C3, EME1, MT-CYB, RAD54B, TACC3, ARL15, RXFP1, RRM2, CHEK2, NET1, BAHCC1, IRF7, TUBA1C, CITED2, CDR2, MZT1, H2AC8, SGO2, CDC20, CENPK, ITGB3, SKIDA1, IQGAP3, SGO1, IFI35, EPHB2, STIL, LRR1, GAS7, XAF1, CDC45, H2BC15, TPX2, MDC1, TLR7, GTSE1, KIF11, CENPQ, FBXO43, TIGD6, CDCA3, SHMT1, CTSV, DSN1, BCL6, CENPM, KIF14, PRR11, GLCCI1, CNTRL, YPEL3, IFI30, C4orf46, CENPI, WRAP53, MGME1, KIF2C, NFKBIZ, PLPP7, TMEM8B, TMEM71, PLK4, DBF4B, H3C10, CENPL, KIF22, BMPR1A, OASL, GINS3, ANLN, FIGNL1, TRPV3, RTKN2, CDCA4, A2M, ZNF331, NRGN, CENPF, CEP152, CTH, HSD17B11, RFC3, CHTF18, ACTL6A, SPDL1, DEPDC1, MYOF, PLS1, BLVRB, ZNF530, HIRIP3, MTFR2, HELLS, RMI2, TMEM107, MXD3, BRD8, COL24A1, CMPK2, H2AJ, ZWINT, ARHGAP6, FBXO5, C21orf58, CHAF1B, RAD21, SPAG5, SPC25, TRERF1, DPYSL3, TUBB, ABCA7, C2orf69, POLQ, TMEM14C, TELO2, CCNE2, NDE1, VASN, E2F8, CHAF1A, SLC41A2, STON2, ARHGAP33, CCNB2, KIAA0513, PDE4A, C5, ITGB3BP, KIF18A, CABLES2, CTNNAL1, CENPS, GUCY1B1, UBASH3B, JAG1, STAT1, DTL, BUB1B, UBE2T, UHRF1, CEP72, UBE2C, PARP2, GINS4, ADAMTS12, LRRK1, PPARG, RNF26, FOXM1, C1orf74, CDC25B, RHNO1, FANCD2, CCSAP, NCAPG2, HNMT, LMNB2, CDC7, TIMELESS, CKAP2, FBXO48, KNSTRN, KIF24, TEDC1, TNNT1, KIF23, TTF2, STC2, JAM2, M1AP, ARHGAP11A, RAB39B, MTURN, ATL2, ORC6, UBALD2, TIFA, NCAPH2, H4C11, C18orf54, LIN9, H2AC11, SUV39H2, CIP2A, SAPCD2, GEN1, CEBPE, SLC2A1, RRM1, SLFN12L, NMNAT3, ZNF730, CDKN2D, APOBEC3B, NIF3L1, CCL5, ARL6IP1, DRAM2, H3C8, RANGAP1, RAMP1, PCNT, SESN3, LGALS3BP, RIBC2, TMPO, MPHOSPH9, DLGAP5, SLFN13, FANCA, NUF2, CCDC150, CFAP161, POC1A, EMC9, CDC25C, PCLAF, MOV10, BRIP1, TRAIP, TK1, C19orf38, ANP32E, SHISA8, HAT1, MX1, MND1, BUB3, PHF19, CENPU, GGH, SAMD9L, RAD54L, DTYMK, PC, ZNF724, TCF19, HJURP, FANCB, ZGRF1, CTSH, MX2, NCAPG, CDCA2, CDH5, HROB, PIF1, CDK5RAP2, SMC1A, SACK1D, HS3ST1, H2AC15, PLK1, JPT1, H1-10, HYKK, NSD2, E2F1, KIFC1, TOP2A, HAUS8, RAD51, RFC5, MT2A, H1-5, MTBP, SUN2, ZMYM1, TNNI3, GAS2L3, ZNRF2, FRRS1, ZWILCH, CEP128, ZNF704, SHCBP1, ROGDI, XRCC2, ZNF850, CENPE, CDC27, MAD2L1, BORA, TMEM237, GRAP2, RAB39A, CDKN2C, CCDC18, SCLT1, CDKN3, CCDC77, ESPL1, CD9, NEIL3, KIF15, PSMB9
Column: mmc4.xlsx-Cluster_2-Unnamed_1

Genes (735): HSPH1, TIPIN, PNO1, PLCH1, NOG, EFHC2, NUP35, CXXC5, IL9R, MACC1, LEF1, ITPRIPL1, DEPTOR, EXOSC9, MTARC1, NPM3, IARS1, NIP7, E2F5, CRACR2A, SLC25A19, ME1, RAB7B, MBP, ANGPT1, TMC8, KCTD15, FOSL1, DYNLT5, RSL1D1, DDX19A, PRDX1, DNMT3B, BIN1, PAICS, ERVMER34-1, HEATR1, PTGDR2, ASPNAT, PPA1, WDR3, MDFI, CLU, BRI3BP, HES6, PLEC, ZMYND19, CYCS, NOL11, ZNF485, MCM4, MCM7, TASOR2, ATP6V0E2, TEX30, GFI1B, CYFIP2, MFSD2A, IQCE, PALD1, SOX18, IL18R1, ATP8A1, WDR43, FLNC, CHEK1, HBQ1, AIF1, ADGRG1, PRMT5, PPAN, CISD1, AGMAT, DDN, BOP1, DNAAF5, RUVBL1, TTI1, MIPEP, CHLSN, BCL11A, HSPA1B, COX20, CHAC2, STXBP6, ZBTB16, TRIP13, MRTO4, UCK2, CCDC138, PYCR1, GFI1, UTP20, SLCO4C1, CDC25A, CCNE1, KCNK17, SNRNP25, GYPC, DNM3, RGS16, NOLC1, NLRC3, RPGRIP1L, KIF21A, GCLM, PRF1, MPO, ROBO3, DCAF12L1, HSPD1, SELP, SFXN4, TLCD1, DERL3, PIGW, ZNF804A, AKAP1, NDUFAF8, IL1B, GBGT1, KCNH2, SLC1A4, CLUH, ADGRE2, NETO2, FARSA, NDC1, IPO4, GLRB, TIE1, SCARB1, SLC48A1, IGFBP7, SLC17A9, YRDC, MT-ND3, FAT1, MARS2, KCNAB2, RHOH, CARD19, HSPA5, LPCAT1, PRR7, POP7, MYOZ3, SLC43A1, SH2D2A, NT5DC3, CRYGD, FAM174B, MTHFD1L, RPP40, IFRD2, NCR3LG1, EARS2, ANKRD18B, TFRC, FABP5, CD82, SORL1, TFB2M, PRPS2, ARHGEF10, PODXL, KLRG2, TIMM21, TRIP6, MCM3, CD200R1, IFFO2, C3AR1, MICAL2, BAALC, SPIN4, UMPS, EEF2KMT, ATP2A3, FMNL1, ARHGAP22, POLR3G, CPT1A, MFSD1, CEBPA, CCSER1, PDSS1, TSR1, XYLB, TMEM64, HAGHL, P2RY8, MCM10, TRMT1, E2F2, RRS1, RRAGD, GP1BB, HSPA9, TIMM8A, WDR4, SLC39A8, RAB27B, LRRC34, CSE1L, AKAP19, SPINK2, TTLL12, ADA, GNL3, FGFBP3, ATP2B4, HSP90AA1, GCSAML, COPRS, C2CD2, NTHL1, NRARP, SPN, NT5M, KAT2A, ACTN1, MPP7, P2RY2, CCDC102A, CCND1, HTRA3, NEFH, CLEC11A, ST3GAL4, PDXK, STK33, SLC38A5, BMP6, ZNF165, SLC33A2, CNRIP1, AADAT, ORC1, RXRA, SLC39A14, SLITRK5, MANF, QTGAL, HDDC2, GPATCH4, EIF1AX, AMPD3, POLA2, RHOF, XPO6, FJX1, TIMCC, PRSS57, TOMM40, XBP1, NOCT, CPA3, CD34, GALNT14, MCM8, NTMT1, TXNDC5, PTPN7, CCND3, RUVBL2, DNAH14, MAFK, PRPS1, MAGIX, CLN6, CFAP298, TSPAN5, PHKA1, TLCD3A, ZNF367, ATP5MC1, PPARGC1B, EPB41L3, POLE2, SLC25A22, RPF2, PRR5, STAT5A, MYC, POLR1E, CDCA7, EXO1, ATAD3A, MATK, PFAS, RAC3, PSD4, SMIM10, SRPRB, POLD2, EIF4EBP1, MEX3B, HSPA1A, SLC1A5, TFDP1, SLC43A3, NUDT15, TRIM8, RRP15, DNAJC11, CBFA2T3, EMG1, TNFAIP2, MMP16, KIT, HES1, PGAP4, DNAJA1, NOP16, NR2C2AP, METTL21A, DDIAS, DUT, IKBKE, BAG2, RPUSD1, BID, VEGFA, GPR63, PDE10A, HEMGN, RBM38, PSEN2, TMEM163, FASN, ANKRD13B, GPT2, EXOSC8, TRAP1, MSH2, TPD52L1, NCBP2AS2, ADAMTS1, EEF1AKMT4, SLC19A1, GEMIN5, TUBA4A, GPAT3, AGAP2, TGFBRAP1, NR1D1, RASGRP2, FHL2, POLR3K, SACS, ABCB6, PTK2B, RFLNB, CCDC15, SLC5A6, MCM6, CXCL2, GALNT6, CD2, HMGN5, LFNG, DCAF4, SEPTIN11, MNS1, UNG, PES1, SLC20A1, SRSF7, NOP2, PLEK, ENO1, LAGE3, PHB1, ELOVL6, MTHFD1, CCND2, BMAL2, FAM216A, GNA15, HBD, KDM1B, PA2G4, ACTL8, EXOSC2, SNAP25, TERT, AMER1, ICMT, WWC1, MT-ND1, CXCL3, PIK3C2B, PNP, RFC4, CYTL1, KHK, PPIH, TMEM177, B4GALT2, TYRO3, MLC1, SLBP, LOXL1, KANK1, PM20D2, DNAAF3, NUDC, TESC, MYCN, BCL2, GSE1, NEXN, RRP12, KLHL23, GRB10, SURF6, MYO19, HRAS, XRCC3, GPR174, LPXN, RRP9, SLC16A1, TRAM2, CYB5D1, CNKSR2, TPM1, GTF3A, MMP2, MYB, MCM2, NME1, COL2A1, DUSP10, RAB11FIP5, CD320, PMM2, SRM, CD44, MCAT, RAVER2, SLC39A3, CABLES1, LTC4S, IGFBP2, GALNT7, HOPX, POLR1C, ISOC2, LACC1, SLA2, SPNS2, HIP1, CHORDC1, MT-CO3, GALNT18, DUSP6, CCDC86, BDH1, NBEAL2, KCNK5, MT-ND6, DSCC1, CLGN, NOC4L, SLIRP, C1QBP, YBX3, GAL, OSBPL6, GPM6B, RUNX3, CTSG, UTP15, CCNB1IP1, SFXN3, TUBG1, ESAM, HSPA4L, VAV1, MARVELD1, BCL3, C1QTNF4, CDC6, CTRL, PSMG1, PCSK6, PDLIM1, SMIM24, PUS1, NINJ2, UGGT2, RTN4R, CHRNA5, FERMT3, SLC2A4, TOMM5, RAB3IL1, CD33, RIOX2, SNTB1, MT-ND4, CD244, PPIF, CMSS1, NAT10, ARHGEF6, TMC6, IMP4, SLITRK4, TEDC2, AIRIM, ADGRG3, ARRB2, MREG, TSPOAP1, PUS7, DUS3L, DDX39A, METRN, LYL1, DPH2, STEAP3, WT1, MT-ATP6, KCNN4, EVA1B, GMNN, CDH26, RIDA, MAP1A, SLC3A2, GP9, TESMIN, SOCS1, SLAMF6, NME2, NOL6, ARHGAP23, ZNF114, HS6ST1, DCTPP1, ODC1, URB2, MT-ND2, TSEN2, BRIX1, VARS1, CALR, PKM, RHEX, ACSL1, CDCA7L, ULK3, RCOR2, UNC13D, TAGLN2, CAD, PTPN13, ADGRA2, SCLY, SIVA1, MT-ND5, NCF4, CILP2, ZC3HAV1L, FZD8, PDLIM2, SH3BP2, PSMD11, IFT57, POLR1G, ANKLE1, AIMP2, METTL1, TREML2, MS4A3, CENPV, PADI4, AQP3, EEF1E1, TCP1, SORD, STK32B, MGST1, CTU2, SLC27A2, SLCO4A1, BEND3, PLA2G3, SLC27A4, PINX1, POLR3H, KLF13, ATP8B4, TP53I11, ALDH1B1, ABHD17C, EFNB1, PDCD11, CARD9, RPP25, METTL8, MT1X, SLC25A10, STAR, THBD, DDX21, ANPEP, MCRIP2, LRFN4, RABEPK, KCNQ5, AVEN, HSPA8, SLC25A15, NUP85, ZNRF3, LYAR, DOK3, ITM2A, ACOT11, ELF4, ISOC1, ABCC4, HES4, EMID1, HYAL3, SDF2L1, TRMT61A, CYB561, DHCR24, TMEM117, SPATA13, RBBP8, PCNA, GRWD1, TIMM10, EBNA1BP2, SASH3, BYSL, SKP2, CMBL, SLC29A1, RGS18, RAC2, RGS14, SLC50A1, TSLIG3A, CAMK1, GRPEL1, MYBBP1A, SLC7A2, EXOSC5, FEN1, GAR1, HPDL, FARSB, ATAD3B, MYO1B, SYTL1, GALNT3, LRRC45, MT-ND4L, HSPE1, SH3BGRL3, SAP30, MRM1, ADAM15, MSH6, NOC2L, MTFP1, SLC7A5, OAF, BCCIP, MFNG, PF4, GAPT, HAUS6, PPRC1, PGAM5, SLC7A1, MTSS2, NOB1, CDK6, ACE, TOR3A, PHLDA3, PUM3, SCO2, PTPN22, TRIM58, CD55, NLN, DHFR, NIFK, CHCHD10, TFAP2E, SVIP, RNF144A, PDGFRB, ID1, FNTB, WDR74, SCFD2, ELL2, STING1, FAM43A, CST7, ITGA4, CSRP2, TFAP4, S100A6, PIM1, LCP2, GP6, FHOD1, CCT2, AHSA1, KATNB1, F2RL3, PPM1F, DHX37, LTV1, YDJC, VDR, TSPAN32, TONSL, NFKBIA, EMILIN1, PLEKHG3, NFE2, INPP5D, POLE3
Column: mmc4.xlsx-Cluster_3-Unnamed_1

Genes (739): SHFL, LAMA5, FOS, TMEM154, SH3PXD2A, HOXA7, CLIP3, B3GNT9, CIB2, ZNF423, SYNJ2, TMEM65, SYT5, CYB5D2, TEAD4, GJA5, RIMS3, HHLA2, MBNL2, KCNK6, IQSEC2, SLC35F2, ZNF581, PLCB4, TMEM132A, HERC6, GGT7, CORO2A, CASS4, PPARD, CHRM3, CADM2, CCNJL, DAPK1, SCML1, DOK4, PLPPR2, SERPINB6, IRAG1, GRIK5, CRPPA, MFGE8, HEXIM1, DNAJC28, MEX3A, PNRC1, GAA, SPACA6, CASP6, AXIN2, SYP, RBFOX2, FAM227B, TGIF1, MAP3K6, ZNF521, FXYD6, ACBD7, PTPRU, PITPNM1, DPY19L1, CASZ1, UBE2L6, SLC22A17, TNFRSF21, P2RX7, SELENOK, STAP2, TRIM2, NFKB2, HSPB8, EXOC3L2, HSPB2, TUSC3, CPLX1, IL3RA, SEC14L5, PLEKHA4, WFDC1, ISG15, CDA, ZNF821, TEP1, BRSK1, SLC35F3, AS3MT, PAK4, MPP1, HSPG2, PRKCB, HOMER2, ZEB2, LPIN2, SVOPL, SORBS1, NFATC4, NES, GAD1, FLACC1, GPR160, OAS3, MOB1B, ANK3, VWCE, TMCC3, THRSP, N4BP2L1, OTUD7B, TSHZ3, IRAK2, FAM241A, SLC12A4, HOXA9, PCSK5, SOCS2, ARC, TMCC2, TESPA1, MAPK8IP1, FBN2, ITGA2B, KLC4, PRSS27, PPP1R1A, ACSF2, ACCS, TLNRD1, RSPH1, PPBP, ST8SIA6, RRAS, PELI3, SH3PXD2B, NFATC1, AGO4, SLC29A4, HOXB2, PBLD, PRUNE2, DLC1, SULF1, BTN2A2, FAM171B, INO80C, SLC2A10, PLOD2, EPAS1, CD53, PRTFDC1, SERPINI1, PDE1B, TCEA3, YPEL1, SELENBP1, ANO6, DDX60L, P3H2, CHPF, PIK3IP1, TSPAN31, NDRG1, ARL4D, ECHDC2, PRXL2B, GAL3ST3, KCNN1, PLD2, SOX4, B3GALT4, KLK13, IFIH1, RNF122, KAZN, CYYR1, SIX5, EFS, CAPN5, TSC22D3, LRP12, MYEF2, CFAP210, PCDH12, ADCY6, ETS1, HSPA2, PXDN, CSRNP3, ABAT, NHERF2, INAVA, CDC42EP4, SNX32, NMRK1, HAPLN3, SORT1, CDRT4, ZNF862, ASIC1, ENAH, APOBEC3G, RAB44, MYH10, NATD1, TNFSF12, FRMD4B, S1PR2, CD40, COL5A1, SAT1, MLLT11, CRYL1, PHLDB1, SNTB2, PPP1R14A, DAG1, C1orf56, C1R, LURAP1, TENT5C, AJM1, CYP1A1, MCAM, RELB, BTBD8, TMIGD2, TNXB, PPM1H, CDH24, NPAS1, SLC9B2, FNBP1L, B9D1, NQO1, IGSF3, MARCKSL1, FRMD4A, SGCE, PAPLN, AIF1L, JAKMIP2, STAT2, P4HA2, MRAP2, KIRREL1, ICAM5, TPD52, AGAP1, SOX13, DNASE2, KLHL13, COCH, CHN1, PRKACB, CAP2, KLC2, RAB3B, WNK3, DPPA4, CHRNB1, ARSA, HRC, BAZ2B, FRMD6, GSDMD, PLA2G6, SLFN14, AIG1, PDE9A, PTPRF, CD83, EML2, ING4, CD248, IL17D, OTUB2, BTBD19, ISG20, SERPINB9, CTDSPL, AEBP1, DDR1, TAP1, GAB2, PLCD1, P3H4, PBX1, ZSWIM4, KCTD7, NYAP1, CREB3L1, COL9A2, GNE, BTD, RAB33A, THBS1, HDAC7, EBI3, RHOC, BCAS3, NECTIN2, DBN1, EPHA1, BNIP3L, LXN, BCAM, TM4SF18, PTX3, NEDD9, GARRE1, HMGCL, PIPOX, PCBP4, DIPK1B, DTX3L, AMIGO1, GABPB1, LITAF, LRCH2, FAM171A1, H6PD, ZNF462, CTBS, ECM1, CTF1, H1-0, NUDT11, SEMA3C, RTN2, LIPE, PCYT1B, ST3GAL5, EXOC3L1, HTR1F, GPC2, RIGI, DDX20, MAML3, EMP2, CD79B, ADHFE1, STON1, CLIP4, FAM13A, GPER1, CBX2, SOX5, OLFML2A, LIMK2, RHPN2, MAPK7, SLC35D2, MYO1E, SYNGAP1, MSI2, JAM3, SFRP1, PDCD4, MYLK, CORO1B, FAM124B, ARID5B, NOTCH3, FSD1, SPINT2, SNX21, SGPL1, DBNDD2, PELI2, PLS3, PHLDB3, KCNMB4, AIFM2, PRELID2, ANGPTL2, SERPINB1, FBLN1, AMPD2, SALL2, FUT1, MXD1, ECE1, FKBP10, GGACT, C3orf18, IFIT1, SAMD9, GAREM2, DIXDC1, ARHGAP42, PPP5C, YPEL5, INKA1, PAOX, ATOSA, ETV4, IGLON5, GPR153, APOBEC3D, LEFTY2, PLIN5, MTARC2, HIPK2, CBLB, ANXA6, SMO, MBOAT7, UBE2H, LDLRAD3, MIIP, MXD4, RAPGEF3, TAGLN, CD4, PINK1, GOLM1, TSPO, CEACAM1, OAS2, YPEL2, EPN2, P3H3, GNG7, KLHL24, KDELR3, SAMSN1, ERRFI1, ADA2, FGD5, ASB1, PROSER2, GSTZ1, TCP11L2, TMEM63B, RUNX1T1, CFH, PLXNB1, CMYA5, SLC5A3, MITF, AFAP1L1, ASAP3, RASSF8, FOXO1, PPP2R5B, HSPB1, MRC2, FBXL20, LRP1, PRRT2, CDK19, TSLP, MTSS1, GPX3, OCIAD2, MATCAP2, GCA, RIC3, C12orf57, PLEKHH3, TMEM273, ZDHHC14, COL4A5, HIF3A, EPB41L1, PLPP1, WBP1, PLSCR1, TACC1, DACT1, LMTK3, KLHDC8B, STXBP5, C1QTNF6, TIMP3, TUBB6, ITGAX, VIM, PRTG, CRLF2, DLG3, SOCS3, PLIN4, CD200, RUNX1, ATF7IP, GDI1, STX1A, HSD3B7, CNN3, PRKCA, CHST7, CYTH2, PDLIM7, PECAM1, AVIL, F11R, VWA1, FUT8, PTPRS, NSUN7, BST2, GSTA4, CDK20, LACTB, PARP14, TDRP, IQGAP1, RAB30, BCAR1, NPTXR, DAPK2, PARP10, SLC2A3, SHC1, PI4K2A, COL27A1, ZG16B, FAM107B, TEF, TRIOBP, PARP9, ZNF580, CD37, SV2A, CDK18, TCF15, ZFHX3, TTC39B, S100P, TRIM34, HELZ2, PARP8, SDC4, IKZF2, PARP15, CTSF, PIK3R6, LRP4, ALPK3, DNALI1, APOBEC3F, SYTL4, NCDN, AASS, MXRA8, TCF7, TNS1, SYDE1, ITGA9, TRIM16, TTLL3, RND2, C17orf113, GFRA3, PPP1R9A, PLEKHG2, PBXIP1, CCDC159, RBPMS, FABP3, FZD3, NHLRC4, HOXA5, CCDC3, ACKR2, GJA4, SP110, CACHD1, DNAH1, DDAH1, TES, ANTXR2, ANKRA2, ZBTB8A, C19orf33, TIPE1, TUB, NFAM1, PDZD2, MAGED2, HIP1R, ACVRL1, IFI27L2, SOX7, SSC5D, CELSR1, PPFIBP1, BTG1, TUBG2, ACTA2, SYT17, DYRK3, AMN, GNAI1, NOVA1, SCART1, ZNF703, TRIM47, RIPK3, BEND5, LGALS3, CELSR2, KREMEN2, ANKRD33B, DMWD, PDE3A, PLA2G4C, TUFT1, IL12RB2, PALLD, NEO1, RALB, SLC9A9, TGFBR2, ARHGEF12, ARAP3, CA11, EGR1, GADD45A, GPR162, IRF9, ITM2B, RASL10B, MFAP2, DZIP1L, MICAL3, ECSCR, KREMEN1, RND1, MPP2, RCAN3, STOM, BAMBI, VWA5A, FGD6, SLC44A1, CLCN3, ARG2, CES4A, KIAA0040, PLXNA1, DGKA, TTC7B, CACFD1, FMNL3, KLK1, PLEKHB1, RCBTB2, GSTM3, PAQR6, LYRM9, DDX60, SLC45A3, SPATA18, PDGFC, GPR157, CCDC146, CARF, SCN4A, GTPBP2, PHLDA1, CCNG2, DENND2B, AK4, SLC18A2, HS3ST3B1, SCARF1, STPG1, OCEL1, ATP6V1G2, RGS3, CTXN1, FZD7, DZIP3, STRA6, EDA2R, MPL, MYRF, MDFIC, IRS1, TSPAN2, NHSL2, SLC35F1, ADAMTS13, SCX, MAST4, GABARAP, KANK2, MAGI1, TGFB1I1, MAFB, IGF2R, EFEMP2, REP15, TESK2, SAT2, GRTP1, APBA2, FMO4, SULT1A1, UST, IQGAP2, FAXDC2, PPFIA3, TRPV4, LGALSL, TDG, BAIAP2L1, IL2RG, PIK3CG, VANGL2, TMEM88, CEMIP2, OAS1, KCNH7, SPARC, ALDH2, FAR2, SLAMF1, HOOK1, UBA7, ABTB1, SEPTIN10, SEC14L2, LMBR1L, CKB, B3GLCT, NCOA3, NLGN2, ETV5, KIAA1671, CPEB4, CNIH2, DOCK10, MYO6, JUP, MAP1LC3A, FAM110A, TLCD5
Column: mmc4.xlsx-Cluster_4-Unnamed_1

Genes (645): GLRX, POU2F2, ALDH1L2, LMNA, IRF8, SNX18, PTPRJ, IPCEF1, PILRA, CIITA, TMEM144, RASSF5, PEX2, MYCBPAP, PAK1, SETBP1, GPR65, ENPP2, ZNF296, FAAP24, ENO3, RASSF2, LATS2, PRAM1, SPSB2, IMPA2, NUDT1, CORO1A, ZFP36L2, ACY3, C1orf162, RAB31, BANK1, CST3, IRF2BP2, BCOR, OSBPL11, CALHM6, P2RY14, IL10RA, RECQL4, TLR1, ARHGAP25, RNASET2, ABI3, RAPGEF1, TNFSF13, EHBP1L1, CPED1, SH3TC1, GPR34, SMIM1, BLNK, CCR5, LPAR3, MMP9, SEPTIN9, ARHGAP9, AKNA, UNC93B1, TTC7A, RAB11FIP1, BMF, MEF2B, SIGLEC14, ARHGAP18, GPR20, MILR1, ASGR2, ARHGAP4, TM6SF1, FBLN2, DENND11, RIN3, SSH1, SGMS1, SAPCD1, GGT5, TAGAP, CLIP2, GPR132, STK38L, CD74, INF2, ALOX5, PGPEP1, STAP1, DNHD1, TBXA2R, PJVK, RASSF4, CLDND2, TRIM71, TRPS1, FYB1, LDLRAD4, CCR2, RELT, C11orf24, STAMBPL1, S100Z, DDIT4, DCLRE1C, SAMHD1, PAG1, BHLHE40, PTPN6, CLDND1, MOB3A, SH3BP1, FLVCR2, PCM1, TMT1A, PKIB, OPLAH, PDK4, SOWAHD, ZNF318, ASS1, PTGS1, ARHGAP27, ZNF396, PTPN18, MYOM1, ANKRD44, PHGDH, MAGEF1, CD302, KCNE5, NKG7, IZUMO4, CFLAR, PRMT2IP, CD48, RAB3D, LGMN, CSF2RA, DTX4, PTPN12, STAB1, PLEKHA2, SRGN, TNFSF10, MEF2D, ADM2, GIPR, GAS6, PLAC8, NFATC2, PHF11, NOTCH1, FBXO6, ENHO, ZNF652, TFEB, CSF1R, WDFY4, C16orf86, NCOR2, DHRS9, EVI2A, CD36, APOBEC3C, INHBA, SLA, RHOBTB2, TTYH2, DOK2, PTPRC, ATP1B1, CCR1, CLNK, SLC16A3, CTSZ, CD276, TMEM236, MAT2A, ADGRG5, ENG, RCSD1, DUSP22, ZBTB7B, TNFSF13B, CEBPG, RAP1GAP2, BTG2, FILIP1L, CYTH4, SPECC1, RGS19, TCIRG1, GHRL, ZCCHC24, SH2D3C, PTPRO, IL16, GMIP, STN1, SERPINF1, JCHAIN, PLCG2, BCL9L, GPSM3, HYLS1, CLEC10A, C11orf21, LRP5, CCDC88B, AGT, PIK3R5, HACD4, ITGB7, C5orf34, BTLA, PTGIR, PLXDC2, C9orf72, NOXA1, FNIP2, S100A11, SNX10, TNS3, CD101, GABRE, SNX20, CTSW, AHRR, RGS2, PTP4A3, FCGR2A, FUT7, CD72, PTPRE, SLC67A1, FES, PYCARD, GPR141, KCNE3, SLC7A11, ADGRE5, ADAM8, ARHGEF17, IGFLR1, SUSD3, GNB5, TNFRSF4, PDE6G, OXER1, MPZL3, DPP4, C16orf54, RASAL3, GLIPR2, DHTKD1, SEMA7A, ECI1, CD300C, PLB1, EMP1, RAP2A, BIN2, DCK, PRAG1, SEMA4D, ADCY7, TYROBP, CD68, PTGER4, GPRC5C, IL10RB, SLC27A3, ID2, IL18, TMIGD3, ATP2B1, PGGHG, PLD4, POPDC1, SHMT2, SUCNR1, MMRN2, OSCAR, ZBTB18, MOB3B, FCER1G, CCDC170, P2RX1, ZNF710, CISH, IGSF6, NCF2, CD180, NRP1, IFNGR1, SIGLEC10, PIK3AP1, CCR6, PTEN, SIAE, CFAP119, SETX, MPEG1, TICAM2, SERPING1, PWWP2B, MRC1, CIMAP1B, ARID5A, KLRF1, RHBDF2, PPP1R16B, CFP, ARHGAP45, MYO1G, NOTCH2NLC, ADORA3, SPNS3, CD300A, MEF2A, TOR4A, MTUS1, HCK, ALOX5AP, LAT2, PARVG, RNASE6, KDM7A, IRF2BPL, FLOT2, CD84, MPZL2, TBC1D10C, STK10, AGR2, GSN, RCCD1, PLXNB2, MCMBP, MAP3K8, NHLRC3, ADAM28, RFFL, KAT2B, NAA20, TRAF3IP3, ARHGEF40, CEBPB, ANXA5, DENND6B, IRF1, TLR6, LST1, DOCK8, ARPC1B, CD1C, RASSF7, PODNL1, CLEC4A, ZFP69, RBM47, VSIR, GAB3, DNAJC4, C12orf75, TRIM36, AMOT, TTC39C, NINJ1, PCK2, MYO1F, JDP2, C16orf95, RAB32, SLC7A7, CSTA, GALC, ITGAL, DENND3, NLRP3, CALHM2, LRRC8C, HAAO, WDR76, SCRN1, HPGDS, COBLL1, TNFRSF13C, IL21R, PIP4K2A, MAN1C1, LPAR6, AXL, P2RY6, TLR4, ZFP36, P2RY13, KCNC3, JAZF1, ZNF467, SEMA4A, MID1IP1, DSE, MEF2C, GNGT2, STARD13, CCDC136, SMAD3, HAVCR2, NOTCH2NLB, TIPE2, IL1RN, SCIMP, CCDC50, TNNI2, CRIP1, PLCB2, TSPAN33, RASSF1, IL17RA, ZFP36L1, SLC27A1, MAP3K5, MICAL1, B3GNT7, TRPM2, FGL2, ITM2C, LIMD2, MS4A6A, NLRP1, HIVEP3, LY86, S100B, PRSS36, VASH1, GADD45B, ADAP1, TNFRSF1B, OTULINL, CTTNBP2, CARD11, LHFPL2, EEPD1, CLEC7A, RASA3, LAPTM5, ABHD14B, RNF125, ACTMAP, ADAMTS14, HEXIM2, FAM228B, NEK6, GLIPR1, LTB, IRF4, B3GNT5, IL6R, NFIL3, HRH2, KLF9, IER5, OPRL1, SLC25A45, TENT5A, GPR35, SYNE3, PPP1R18, FGL1, SLC15A3, SLX4IP, TMEM243, DENND1C, DCLRE1B, KCTD12, EPSTI1, SH2B3, NFKBID, CD86, NLRC4, DPEP2, RAB24, ATP10A, KCNA5, NAAA, SSH3, PLP2, CHAC1, AFF3, CD7, KIAA0930, ARHGAP30, NRROS, ADAMTSL4, IL7R, SEPTIN1, CERK, HCST, AOAH, PPP1R14C, EPHB3, SHD, NOD2, OGFRL1, PSMB10, GPR183, PTAFR, ADPRH, NDRG2, ADRB2, RGS10, HACD1, PLEKHO1, TSPAN15, TRAPPC6A, PLA2G15, LPAR4, CLCN5, HDAC9, DAPP1, APOBR, TK2, RAB37, PIK3CD, MAN2B1, ORAI3, CACNB4, ZNF641, TASL, SPI1, LGALS1, NXT2, TIGAR, CD69, SCN3A, RTN1, S100A4, CLECL1, ACP3, LCP1, THEMIS2, APBB1IP, FGD3, TMEM156, PCSK4, TMSB4X, RTL3, PPM1M, TLR10, DPYSL2, RWDD2A, APOL4, TMPRSS13, EEIG2, CCDC88A, LGALS9, CLEC2D, DTNA, SLC37A2, RIN2, CEP19, CYSLTR1, PCOLCE, APCDD1, EVI2B, SLC43A2, CYBB, ABHD12, PRKCD, FAS, IL13RA1, CXorf38, SCN4B, IRF5, SIRPA, HVCN1, NIBAN1, JAK2, SIGLEC1, SLC8A1, NME8, SLC38A1, HDAC5, TOX, JAML, POLD4, RFC2, IL1R1, MEIOB, PSAT1, ABHD8, LRRC25, ITGB2, PROCA1, RASGRP4, KLF10, SELPLG, KIF21B, SIPA1, CYTIP, TFEC, SNX8, HSH2D, STK17B, AARS1, LAIR1, FGD2, PREX1, SFMBT2, SNX30, CD52, NFKBIL1, CX3CR1, RAPH1, GNG2, CFD, PSTPIP1, EHD3, ATG16L2, TATDN3, OLR1, OTUD1, RHOG, RHOB, ST3GAL6, MAP3K1, SCPEP1, RNF130, CDT1, SNAI3, LENG9, DEF6, SLC31A2, HLX, TIMP1, TIFAB, ICAM4, LSP1, RMND5B, C1RL, CRIP3, OBSL1, NIBAN2, GUCY1A1, ACAP1
Column: mmc4.xlsx-Cluster_5-Unnamed_1

Paper: PMC13714367 (part 2 of 3)
